Paper: PMC11832687
Gene lists read by software from the paper's tables and supplementary files (Rummagene). Names were converted to human gene symbols, whatever the organism studied; row order is not kept.

Column: 10238_2025_Article_1585.nxml-Table_1-Gene_symbol
Genes (20): CAMSAP1 CSNK1G1 CSPP1 IL4R LDLR LIG1 MFN2 MYH9 NUP107 RAB43 RHOT1 RSL1D1 SEC24A TMEM91 TTLL5 UBAP2 UBE2F UGGT2 WDR27 ZFR
